Gene lists read by software from the paper's tables and supplementary files (Rummagene). Names were converted to human gene symbols, whatever the organism studied; row order is not kept.

Genes (5): GRK1 GRK6 GRK2 GRK4 GRK5
Column: mmc3.xlsx-pdb-Unnamed_0

Paper: PMC11472376
